Source: Rummagene, which extracts columns of genes from supplementary tables. Genes are given as human symbols even where the study used another organism, and not in the table's order.

Genes (75): TCF12 STAT6 GABPA E2F7 HLF ATF5 E2F2 HOXD1 IRF9 NR2F2 TBR1 TEF ELF4 MEF2C LHX6 JUNB TCF7L2 DLX2 BCL6 PROX1 TEAD1 ETV5 CEBPB FOS STAT1 ZIC1 MESP1 ZBTB7A DLX1 NFIB KLF13 OLIG2 BBX EGR2 E2F8 JUN ETS2 FOXJ3 ARX MYBL2 HOXD11 CDC5L TFEC HOXD10 NFIA SOX13 HOXD9 SOX10 FOXG1 GLI3 EGR1 IRF8 SOX2 NEUROD2 TCF3 MTF1 NPAS2 ELK1 THRB RORA CREB1 CEBPD SOX8 MAF BCL6B CREM FLI1 ID4 LEF1 TP53 TCF4 TP63 STAT4 MGA POU3F2
Column: 12918_2017_Article_412.nxml--TF
Caption: built with ARACNe and the Master Regulator Analysis on the global network. The Table **4**  The top most different transcription factors detected between IDH-mutant and IDH-wildtype in the REMBRANDT datasetMGATEAD1FOSJUNBMEF2CLEF1NEUROD2EGR2JUNARXBBXTCF3LHX6EGR1BCL6BE2F2E2F7E2F8ELF4ETV5FLI1FOXG1HOXD9ID4IRF8MYBL2NFIANFIBKLF13OLIG2PROX1SOX2TEFZBTB7AZIC1SOX13TCF7L2BCL6MAFCEBPBCEBPDHLFELK1FOXJ3MTF1TP53GABPACDC5LRORAIRF9STAT1CREB1SOX10HOXD1SOX8HOXD11NR2F2DLX1TCF12THRBDLX2HOXD10ATF5STAT4TBR1MESP1POU3F2TFECTCF4ETS2CREMTP63STAT6NPAS2GLI3

Genes (458): ERG HOXA4 NR5A2 NRF1 ZIC4 POU6F1 FOXF2 PAX7 GMEB1 NFATC1 MYOD1 KLF6 NFIX NR0B1 ESR2 ARID5A MEF2B ATF5 RXRA SOX13 XBP1 TCF12 SREBF1 HOXD1 PBX1 FOXP2 HOXD3 ESRRA HSF2 TCFL5 HES5 CTCF ELK3 LHX5 NKX3-2 NR1H3 SIX1 E2F4 FOSL1 IRX5 PAX3 E2F6 LIN54 ZNF784 YY1 EBF1 MYBL2 SMAD2 HEY1 NR3C2 E2F2 SOX6 TBX2 ETV6 FOXJ2 CREB3L2 NEUROD2 KLF13 HLF TFE3 TBP TCF7L2 TEAD1 ZNF410 GSC EMX1 NR3C1 DLX6 INSM1 NR2F2 HIC1 KLF5 OTP ZBTB7C NFKB2 ETV5 NFYC TP63 POU2F2 SP2 MBD2 SP100 RUNX3 SCRT2 SOX21 TBX19 CPEB1 TCF7 ATF3 ZIC3 HOXC13 HOXA10 HOXA7 MAX E2F1 MYBL1 SNAI1 STAT5B NR4A2 CXXC1 RUNX2 GMEB2 MLXIP TLX1 CENPB GLI1 OLIG1 HOMEZ CEBPG SIX4 CREB1 PBX2 MEOX2 CEBPZ SOX15 AR HDX SOX12 USF1 TCF4 MNT SIX6 IRF8 NR2F6 KLF7 IRF6 TFCP2 EGR1 PLAGL1 RARB DLX2 ELK4 PITX1 SREBF2 VDR ETV1 MAFB ZBTB6 HOXA1 MZF1 GSX1 FOXQ1 FOXO3 HOXD8 RXRB ZNF740 ZFX OLIG2 SP3 MEF2C MAFK ZNF354C REL KLF4 ZEB1 MITF ZNF282 HOXD13 NFAT5 STAT5A SOX11 IRF9 PPARG ZBTB12 EMX2 TGIF1 HIF1A IRF2 POU4F1 HOXA13 NR4A1 STAT2 BACH1 TFDP1 GATA2 IRX2 YAP1 HOXB2 PRRX1 FOXJ3 ONECUT2 NKX2-2 MESP1 FOXP1 BCL6B SOX4 FOSL2 CEBPD HOXD11 GBX2 ESRRG MEIS1 FLI1 ELF1 ELK1 PAX1 OSR1 LHX9 RXRG HOXD10 OTX2 E2F8 SOX17 EN2 PLAG1 HOXC6 TBX1 HOXA5 HEY2 POU3F3 RFX2 RARG BPTF PPARA ALX3 KLF3 MAFG CEBPB IKZF1 PRDM1 PURA MSX2 HSF4 FOXG1 OTX1 FOXD2 ZIC2 GLI3 TFEB SRF HLTF MEF2D NFIB STAT6 NR2C1 TCF3 JUND TBR1 ETV4 SP1 ETV7 ZIC1 MAZ MTF1 NFIC BRCA1 HNF4G TEAD3 RORA E2F5 FOXF1 POU3F2 JUN FOXD3 NKX6-2 ARID3A GLI2 SOX18 ELF4 SP4 NPAS2 CREM FOSB SMAD1 FOXC1 SOX9 PAX8 THRB HIC2 ARX HOXD9 HOXC4 RFX3 CREB3 RREB1 TGIF2 SHOX2 TFAP2B HOXB3 LHX2 ARNT BMAL1 EGR2 SOX2 HMBOX1 MAFF ZBTB7A HBP1 MSC OSR2 PPARD TBX5 HOXB7 CEBPA NKX2-5 HES1 ZNF423 ARID3B LHX6 FOXO4 SOX5 ELF3 HESX1 TP53 PROX1 PAX6 ZFHX3 JUNB RFX4 NR2F1 RUNX1 IRX3 SOX8 SOX1 DLX5 NHLH1 E2F7 ATF1 MGA MEF2A PRDM4 STAT4 MSX1 HMGA1 GABPA HOXB4 MYCN ETS1 NR2C2 CDC5L CREB3L1 THAP1 ATF2 RFX1 TEF NR1H2 RARA FOXO1 STAT3 RFX5 TFAP4 STAT1 GLIS2 E4F1 ZBTB7B NR2E1 GLIS1 HOXA3 KLF15 MAF ETS2 ZBTB4 IRF5 GLIS3 RELB JDP2 IRF3 ARNT2 NFYB HMGA2 ZNF524 NFATC2 POU3F1 HSF1 MEIS2 ETV3 ID2 REST HNF1A FOS ID4 ZBTB14 SMAD3 RELA ERF SPI1 ZBTB18 ZNF75A USF2 GATA4 TFEC NFATC3 NFKB1 MYC POU2F1 NR1D1 SMAD4 EPAS1 DBX2 ATF4 HOXB13 MLX ATF7 TEAD4 LEF1 TP73 KLF12 TF IRF7 TCF7L1 SOX3 KLF8 E2F3 ZNF263 SCRT1 HOXA11 NFIL3 EGR3 VENTX BATF CREB5 BBX HOXC10 FOXJ1 TBX3 VAX2 IRF1 ZNF143 HOXA9 ZBTB33 PKNOX1 SOX10 NFYA AHR THRA SNAI2 ESR1 NFE2L2 MECP2 FOXK1 TAL1 EN1 HOXA2 PKNOX2 ZNF232 SOX7 FUBP1 NFE2L1 MEIS3 SP8 MLXIPL BCL6 NRL ELF2 DLX1 CLOCK DDIT3 DBP FOXM1 NR4A3 TBX15 KLF16 GRHL1 PBX3 NFIA TFAP2A ZBTB3 GSX2
Column: 12918_2017_412_MOESM1_ESM.xlsx-Table_S1_csv-Unnamed_0

Paper: PMC5336651
